Paper: PMC11986011
Gene lists read by software from the paper's tables and supplementary files (Rummagene). Names were converted to human gene symbols, whatever the organism studied; row order is not kept.

Column: 41598_2025_96881_MOESM4_ESM.xlsx-All_Chikcen-Unnamed_18
Genes (58): CHST11 SIL1 SEMA5B TMCC3 FCHSD2 LHFPL3 PJA2 GPC5 CDH7 CIBAR1 TMPRSS7 NREP CHMP4B HAS2 KIF26B PLXNA4 PTPRM BCHE NOP14 SLC22A13 GAD1 CYYR1 DNAH5 TTC12 NEBL PRORP TMTC2 SUGCT CSMD3 PTPRD PLSCR5 NAALAD2 IL17REL ROBO2 LSAMP AFF1 CDH4 INSC KIAA1328 DOCK2 FBN1 CNTNAP2 CNTN5 ELAPOR2 RGPD1 NT5DC1 NKAIN2 DPP10 B4GALT5 GPC6 PAICS EPHX4 RGS7 ZFAT AGTPBP1 SLC36A4 FGF14 ADGRL3

Column: 41598_2025_96881_MOESM7_ESM.xlsx-merged_data-Unnamed_1
Genes (29): NT5DC1 CDH4 CIBAR1 ZFAT PJA2 SEMA5B CYYR1 PAICS SLC22A13 ADGRL3 BCHE KIAA1328 TMCC3 SIL1 PTPRD PRORP NAALAD2 AGTPBP1 FCHSD2 NREP NEBL SLC36A4 B4GALT5 CHMP4B FBN1 LSAMP TMTC2 NOP14 PTPRM
